Paper: PMC7052042
Gene lists read by software from the paper's tables and supplementary files (Rummagene). Names were converted to human gene symbols, whatever the organism studied; row order is not kept.

Column: fphar-11-00111.nxml--FGFs
Caption: (basic FGF), have been shown to influence angiogenesis in several tissues in vivo ( **Table 1**)  Fibroblast growth factors (FGFs) associated with angiogenesisFGF-1P53Erk and MMP-7S100A13FGF-2NDY1/KDM2B-miR101-EZH2Interleukin-1βAKT/MMP-2FGF-3FGF-8FGF-9FGF-18FGF-21
Genes (8): FGF1, FGF18, FGF2, FGF3, FGF8, FGF9, S100A13, TP53
